Source: Rummagene, which extracts columns of genes from supplementary tables. Genes are given as human symbols even where the study used another organism, and not in the table's order.

Genes (762): ABCG2, ABI2, ACHE, ACVR1C, ACY1, ADAMTS8, ADAMTS9, ADARB1, ADPRH, AFAP1L2, AGTR1, AHNAK, AHR, AHRR, AIM2, AIMP1, AIP, AKAP12, AKR1B1, ALDH1A2, ALOX15, ALOX15B, ANAPC1, ANGPTL4, ANP32A, ANXA1, ANXA7, APAF1, APC, ARB2A, ARF1, ARHGAP29, ARHGEF12, ARID1A, ARID2, ARL11, ARL6IP5, ARMC10, ARMC5, ASS1, ASXL1, ATM, ATMIN, ATR, AXIN1, AXIN2, AZGP1, BAP1, BBC3, BCL10, BCL2L11, BCL6B, BCORL1, BECN1, BEX2, BICRA, BIK, BIN1, BLCAP, BLM, BLNK, BMAL1, BMF, BMP2, BMP4, BMPR1A, BMPR2, BNIP3L, BRCA1, BRCA2, BRD7, BRF1, BRINP1, BRMS1, BRSK1, BTG2, BTG3, BTK, CABLES1, CACNA2D3, CADM1, CADM2, CADM3, CADM4, CAMK2N1, CAMTA1, CASP2, CASP5, CASP8, CAT, CAVIN3, CBFA2T3, CBX5, CCAR1, CCAR2, CCDC136, CCDC154, CCN6, CCNC, CCNDBP1, CD4, CD44, CD82, CDC73, CDCP1, CDH11, CDH13, CDK2, CDK2AP1, CDKN2A, CDKN2C, CEACAM1, CFTR, CHD1, CHEK1, CHEK2, CHFR, CHST10, CHUK, CIC, CIZ1, CLDN1, CLU, CMTM3, CMTM5, CNDP2, CNN1, CNOT3, CNTNAP2, COP1, COPS2, CPNE7, CREB3L1, CREBBP, CREM, CRIPTO, CSF2, CSMD1, CSNK1A1, CSRNP1, CST5, CTCF, CTDSPL, CTNNA2, CTNNBIP1, CTNND1, CUL1, CUL2, CUL5, CXCL10, CXCL12, CXCL14, CXXC4, CXXC5, CYB561D2, CYB5A, CYB5R2, CYLD, DAB2, DAB2IP, DACH1, DACT1, DAPK1, DAPK2, DAPK3, DCDC2, DCLRE1A, DCN, DCUN1D3, DDR2, DDX3X, DENND2B, DENND2D, DEUP1, DFFA, DIABLO, DICER1, DIDO1, DKK1, DKK3, DLC1, DLEC1, DLG1, DMBT1, DMD, DMTF1, DNAI7, DNAJB1, DNAJB4, DNAJC11, DNMT1, DNMT3A, DNMT3B, DOK1, DOK2, DOK3, DPH1, DPP4, DSC3, DSP, DUSP1, DUSP22, DUSP5, DUSP6, E2F2, EAF2, EDA2R, EDNRB, EED, EEF1E1, EFNA5, EGLN1, EGLN3, EGR2, EHF, EI24, EIF3F, ELOA, EMP1, EMP2, EPAS1, EPB41, EPB41L3, EPHA1, EPHA3, EPHB2, EPHB3, EPHB4, EPHB6, ERF, ESR2, ESRP1, EXT1, EXT2, EXTL1, EXTL2, EXTL3, EYA4, EZH1, FABP3, FADD, FANCG, FAS, FAT1, FAT4, FBLN1, FBP1, FBXL13, FBXO25, FBXO31, FBXO32, FBXW7, FH, FHIT, FHL1, FLCN, FLNA, FOXO3, FOXO4, FOXP3, FRK, FXN, FYRD1, FZR1, GABARAP, GADD45A, GADD45B, GADD45G, GADD45GIP1, GANAB, GATA4, GBP1, GGNBP2, GJB2, GLIPR1, GLS2, GORAB, GPC3, GPC5, GPRC5A, GPX3, GRIN2A, GSDME, GSK3B, GSN, GSTP1, GTPBP4, GUCY2C, HACD4, HACE1, HBP1, HDAC3, HIC1, HIF1A, HINT1, HIPK2, HIRA, HIVEP1, HIVEP3, HLTF, HNF4A, HOMER2, HOPX, HPGD, HRG, HSP90B1, HSPB7, HSPD1, HTATIP2, HTRA1, HTRA2, HTRA3, ID4, IFI16, IFT88, IGF1, IGF2R, IGFBP3, IGFBP4, IGFBP5, IGFBP7, IGFBPL1, IKZF2, IKZF3, IL17RD, IL24, ING1, ING3, ING4, ING5, INPP4B, INTS6, IQGAP2, IRAG1, IRAG2, IRF1, IRF3, IRF5, IRF8, ITGA5, ITGA7, ITGAV, ITGB1, ITGB3, JDP2, KANK1, KAT5, KDM3A, KDM3B, KDM5A, KDM6A, KDM8, KIF1B, KIF7, KL, KLF10, KLK10, KLK6, KMT2C, KRIT1, KRT19, L3MBTL4, LAT2, LATS1, LATS2, LEFTY1, LEFTY2, LGALS7, LHX6, LIMA1, LIMD1, LIN9, LITAF, LLGL1, LMNTD1, LOX, LRIG1, LRIG3, LRRC3B, LSAMP, LTF, LXN, LZTS1, MAD1L1, MADD, MAP2K4, MAP3K4, MAP4K1, MAPK10, MAPK9, MARVELD1, MAT2A, MAX, MBD4, MCM9, MCPH1, MDC1, MEN1, MFSD2A, MIA, MINDY3, MLH1, MLH3, MME, MNT, MOB1A, MOB1B, MSH2, MST1, MT1F, MT1M, MT2A, MTAP, MTSS1, MTUS1, MUS81, MXI1, MYBBP1A, MYH9, MYO18B, MYO1A, MZB1, NAPEPLD, NBN, NCOA5, NDRG1, NDRG2, NDRG4, NEDD4L, NEURL1, NF1, NF2, NFATC2, NFKB1, NHERF1, NINJ1, NIT2, NOL7, NOP53, NOTCH2, NOTCH3, NPAS2, NPRL2, NR1I2, NR2C2, NR4A1, NR4A3, NRBP1, NRCAM, NRF1, NRSN2, NUAK1, NUMB, NUPR1, OLFM4, OSCP1, PAEP, PAFAH1B1, PAIP2, PALB2, PARP1, PAWR, PAX5, PAX6, PBRM1, PCDHGC3, PDCD4, PDCD5, PDGFRL, PDLIM4, PDS5B, PDSS2, PEA15, PEBP1, PEG3, PER2, PF4, PFN1, PGRMC2, PHACTR4, PHB1, PHC3, PHF6, PHLDA3, PHLPP1, PHLPP2, PIAS1, PIN1, PINX1, PKD1, PKNOX1, PLA2G2A, PLA2G7, PLA2R1, PLAAT2, PLAAT3, PLAAT4, PLAGL1, PLCB3, PLCD1, PLCE1, PLD1, PLEKHO1, PLK2, PLK5, PLXNC1, PNN, POU2F3, POU6F2, PPARA, PPM1A, PPM1L, PPP1CA, PPP1R1B, PPP2CA, PPP2CB, PPP2R1B, PPP2R5C, PPP3CC, PRDM1, PRDM11, PRDM2, PRDM4, PRDM5, PRICKLE1, PRKAA1, PRKAA2, PRKAR1A, PRKCB, PRKCD, PRODH, PROX1, PRR5, PTEN, PTGDR, PTPA, PTPN1, PTPN12, PTPN13, PTPN2, PTPN23, PTPN6, PTPRC, PTPRD, PTPRJ, PTPRK, PYCARD, PYHIN1, RAB25, RAB7A, RACK1, RAD23B, RAD51C, RANBP9, RAP1GAP, RARB, RASAL1, RASAL2, RASL10A, RASL10B, RASL11A, RASSF2, RASSF3, RASSF4, RASSF5, RASSF8, RB1, RB1CC1, RBBP7, RBBP8, RBL1, RBL2, RBM38, RBM4, RBM6, RBMS3, RBMX, RBP1, RCHY1, RECK, RHOBTB2, RIGI, RNASEL, RNASET2, RND3, RNF111, RNF144A, RNF180, RNF8, ROBO1, ROR2, RPA1, RPL10, RPL11, RPL5, RPS6KA2, RPS6KA6, RTN4, RTN4IP1, RUNX2, S100A11, S100A2, SAA1, SAFB, SAFB2, SALL2, SAMD9L, SASH1, SCUBE2, SCYL1, SDHA, SDHB, SDHD, SEC14L2, SELENBP1, SEMA3B, SEMA3F, SERPINB5, SETD2, SFRP2, SFRP4, SGMS1, SH2B3, SH3GLB1, SHPRH, SHQ1, SIAH1, SIRT2, SIRT3, SIRT4, SLC39A1, SLC39A4, SLIT2, SMAD2, SMAD4, SMARCA2, SMARCA4, SMARCC1, SMCHD1, SMYD4, SOD2, SP100, SPARCL1, SPINK7, SPINT2, SPOP, SPRY4, SPTBN1, SRGAP3, SRPX, SSBP2, ST13, ST7, STARD13, STAT1, STAT5A, STK10, STK11, STRADA, STUB1, SUFU, SYNM, SYNPO2, SYT13, TAGLN, TANK, TBL2, TCEAL7, TCF4, TCF7L2, TCHP, TES, TET2, TFAP2A, TFPI2, TGFBI, TGFBR3, THBS1, THRB, THSD1, THY1, TIMP3, TMEFF2, TMEM127, TMPRSS11A, TMPRSS6, TNFAIP3, TNFRSF10A, TNFRSF10B, TNFRSF12A, TNFRSF18, TNFSF12, TNFSF9, TNK1, TOM1L2, TP53, TP53BP1, TP53BP2, TPTE2, TREX2, TRIM13, TRIM15, TRIM24, TRIM3, TRIM31, TRIM35, TRIM62, TRIT1, TSC1, TSC2, TSC22D1, TSG101, TSPAN13, TSPAN32, TSSC4, TTC4, TTF1, TUSC2, TXNIP, UBE4B, UBIAD1, UFL1, UHRF2, UIMC1, UNC5B, UNC5C, USP12, USP33, UVRAG, VDR, VEGFA, VEZT, VHL, VIL1, VPS53, VSNL1, VWA5A, WDR11, WDR48, WFDC1, WIF1, WNK2, WNT11, WWOX, XAF1, XPO5, XRCC5, YPEL3, ZBTB18, ZBTB48, ZDHHC2, ZFHX3, ZFP36, ZFP82, ZHX2, ZMYND10, ZMYND11, ZNF185, ZNF292, ZNF366, ZNF382, ZYX
Column: 13073_2023_1226_MOESM2_ESM.xlsx-Table_S4-Unnamed_1
Caption: cancer and adjacent normal tissues were collected from patients who undergone surgery between September **2**  Additional file 2: Table S1-Table S17

Genes (763): ABCG2, ABHD14A-ACY1, ABI2, ACHE, ACVR1C, ADAMTS8, ADAMTS9, ADARB1, ADPRH, AFAP1L2, AGTR1, AHNAK, AHR, AHRR, AIM2, AIMP1, AIP, AKAP12, AKR1B1, ALDH1A2, ALOX15, ALOX15B, ANAPC1, ANGPTL4, ANP32A, ANXA1, ANXA7, APAF1, APC, ARB2A, ARF1, ARHGAP29, ARHGEF12, ARID1A, ARID2, ARL11, ARL6IP5, ARMC10, ARMC5, ASS1, ASXL1, ATM, ATMIN, ATR, AXIN1, AXIN2, AZGP1, BAP1, BBC3, BCL10, BCL2L11, BCL6B, BCORL1, BECN1, BEX2, BICRA, BIK, BIN1, BLCAP, BLM, BLNK, BMAL1, BMF, BMP2, BMP4, BMPR1A, BMPR2, BNIP3L, BRCA1, BRCA2, BRD7, BRF1, BRINP1, BRMS1, BRSK1, BTG2, BTG3, BTK, CABLES1, CACNA2D3, CADM1, CADM2, CADM3, CADM4, CAMK2N1, CAMTA1, CASP2, CASP5, CASP8, CAT, CAVIN3, CBFA2T3, CBX5, CCAR1, CCAR2, CCDC136, CCDC154, CCN6, CCNC, CCNDBP1, CD4, CD44, CD82, CDC73, CDCP1, CDH11, CDH13, CDK2, CDK2AP1, CDKN2A, CDKN2C, CEACAM1, CENPS, CFTR, CHD1, CHEK1, CHEK2, CHFR, CHST10, CHUK, CIC, CIZ1, CLDN1, CLU, CMTM3, CMTM5, CNDP2, CNN1, CNOT3, CNTNAP2, COP1, COPS2, CPNE7, CREB3L1, CREBBP, CREM, CRIPTO, CSF2, CSMD1, CSNK1A1, CSRNP1, CST5, CTCF, CTDSPL, CTNNA2, CTNNBIP1, CTNND1, CUL1, CUL2, CUL5, CXCL10, CXCL12, CXCL14, CXXC4, CXXC5, CYB561D2, CYB5A, CYB5R2, CYLD, DAB2, DAB2IP, DACH1, DACT1, DAPK1, DAPK2, DAPK3, DCDC2, DCLRE1A, DCN, DCUN1D3, DDR2, DDX3X, DENND2B, DENND2D, DEUP1, DFFA, DIABLO, DICER1, DIDO1, DKK1, DKK3, DLC1, DLEC1, DLG1, DMBT1, DMD, DMTF1, DNAI7, DNAJB1, DNAJB4, DNAJC11, DNMT1, DNMT3A, DNMT3B, DOK1, DOK2, DOK3, DPH1, DPP4, DSC3, DSP, DUSP1, DUSP22, DUSP5, DUSP6, E2F2, EAF2, EDA2R, EDNRB, EED, EEF1E1, EFNA5, EGLN1, EGLN3, EGR2, EHF, EI24, EIF3F, ELOA, EMP1, EMP2, EPAS1, EPB41, EPB41L3, EPHA1, EPHA3, EPHB2, EPHB3, EPHB4, EPHB6, ERF, ESR2, ESRP1, EXT1, EXT2, EXTL1, EXTL2, EXTL3, EYA4, EZH1, FABP3, FADD, FANCG, FAS, FAT1, FAT4, FBLN1, FBP1, FBXL13, FBXO25, FBXO31, FBXO32, FBXW7, FH, FHIT, FHL1, FLCN, FLNA, FOXO3, FOXO4, FOXP3, FRK, FXN, FYRD1, FZR1, GABARAP, GADD45A, GADD45B, GADD45G, GADD45GIP1, GANAB, GATA4, GBP1, GGNBP2, GJB2, GLIPR1, GLS2, GORAB, GPC3, GPC5, GPRC5A, GPX3, GRIN2A, GSDME, GSK3B, GSN, GSTP1, GTPBP4, GUCY2C, HACD4, HACE1, HBP1, HDAC3, HIC1, HIF1A, HINT1, HIPK2, HIRA, HIVEP1, HIVEP3, HLTF, HNF4A, HOMER2, HOPX, HPGD, HRG, HSP90B1, HSPB7, HSPD1, HTATIP2, HTRA1, HTRA2, HTRA3, ID4, IFI16, IFT88, IGF1, IGF2R, IGFBP3, IGFBP4, IGFBP5, IGFBP7, IGFBPL1, IKZF2, IKZF3, IL17RD, IL24, ING1, ING3, ING4, ING5, INPP4B, INTS6, IQGAP2, IRAG1, IRAG2, IRF1, IRF3, IRF5, IRF8, ITGA5, ITGA7, ITGAV, ITGB1, ITGB3, JDP2, KANK1, KAT5, KDM3A, KDM3B, KDM5A, KDM6A, KDM8, KIF1B, KIF7, KL, KLF10, KLK10, KLK6, KMT2C, KRIT1, KRT19, L3MBTL4, LAT2, LATS1, LATS2, LEFTY1, LEFTY2, LGALS7, LHX6, LIMA1, LIMD1, LIN9, LITAF, LLGL1, LMNTD1, LOX, LRIG1, LRIG3, LRRC3B, LSAMP, LTF, LXN, LZTS1, MAD1L1, MADD, MAP2K4, MAP3K4, MAP4K1, MAPK10, MAPK9, MARVELD1, MAT2A, MAX, MBD4, MCM9, MCPH1, MDC1, MEN1, MFSD2A, MIA, MINDY3, MLH1, MLH3, MME, MNT, MOB1A, MOB1B, MSH2, MST1, MT1F, MT1M, MT2A, MTAP, MTSS1, MTUS1, MUS81, MXI1, MYBBP1A, MYH9, MYO18B, MYO1A, MZB1, NAPEPLD, NBN, NCOA5, NDRG1, NDRG2, NDRG4, NEDD4L, NEURL1, NF1, NF2, NFATC2, NFKB1, NHERF1, NINJ1, NIT2, NOL7, NOP53, NOTCH2, NOTCH3, NPAS2, NPRL2, NR1I2, NR2C2, NR4A1, NR4A3, NRBP1, NRCAM, NRF1, NRSN2, NUAK1, NUMB, NUPR1, OLFM4, OSCP1, PAEP, PAFAH1B1, PAIP2, PALB2, PARP1, PAWR, PAX5, PAX6, PBRM1, PCDHGC3, PDCD4, PDCD5, PDGFRL, PDLIM4, PDS5B, PDSS2, PEA15, PEBP1, PEG3, PER2, PF4, PFN1, PGRMC2, PHACTR4, PHB1, PHC3, PHF6, PHLDA3, PHLPP1, PHLPP2, PIAS1, PIN1, PINX1, PKD1, PKNOX1, PLA2G2A, PLA2G7, PLA2R1, PLAAT2, PLAAT3, PLAAT4, PLAGL1, PLCB3, PLCD1, PLCE1, PLD1, PLEKHO1, PLK2, PLK5, PLXNC1, PNN, POU2F3, POU6F2, PPARA, PPM1A, PPM1L, PPP1CA, PPP1R1B, PPP2CA, PPP2CB, PPP2R1B, PPP2R5C, PPP3CC, PRDM1, PRDM11, PRDM2, PRDM4, PRDM5, PRICKLE1, PRKAA1, PRKAA2, PRKAR1A, PRKCB, PRKCD, PRODH, PROX1, PRR5, PTEN, PTGDR, PTPA, PTPN1, PTPN12, PTPN13, PTPN2, PTPN23, PTPN6, PTPRC, PTPRD, PTPRJ, PTPRK, PYCARD, PYHIN1, RAB25, RAB7A, RACK1, RAD23B, RAD51C, RANBP9, RAP1GAP, RARB, RASAL1, RASAL2, RASL10A, RASL10B, RASL11A, RASSF2, RASSF3, RASSF4, RASSF5, RASSF8, RB1, RB1CC1, RBBP7, RBBP8, RBL1, RBL2, RBM38, RBM4, RBM6, RBMS3, RBMX, RBP1, RCHY1, RECK, RHOBTB2, RIGI, RNASEL, RNASET2, RND3, RNF111, RNF144A, RNF180, RNF8, ROBO1, ROR2, RPA1, RPL10, RPL11, RPL5, RPS6KA2, RPS6KA6, RTN4, RTN4IP1, RUNX2, S100A11, S100A2, SAA1, SAFB, SAFB2, SALL2, SAMD9L, SASH1, SCUBE2, SCYL1, SDHA, SDHB, SDHD, SEC14L2, SELENBP1, SEMA3B, SEMA3F, SEPTIN4, SERPINB5, SETD2, SFRP2, SFRP4, SGMS1, SH2B3, SH3GLB1, SHPRH, SHQ1, SIAH1, SIRT2, SIRT3, SIRT4, SLC39A1, SLC39A4, SLIT2, SMAD2, SMAD4, SMARCA2, SMARCA4, SMARCC1, SMCHD1, SMYD4, SP100, SPARCL1, SPINK7, SPINT2, SPOP, SPRY4, SPTBN1, SRGAP3, SRPX, SSBP2, ST13, ST7, STARD13, STAT1, STAT5A, STK10, STK11, STRADA, STUB1, SUFU, SYNM, SYNPO2, SYT13, TAGLN, TANK, TBL2, TCEAL7, TCF4, TCF7L2, TCHP, TES, TET2, TFAP2A, TFPI2, TGFBI, TGFBR3, THBS1, THRB, THSD1, THY1, TIMP3, TMEFF2, TMEM127, TMPRSS11A, TMPRSS6, TNFAIP3, TNFRSF10A, TNFRSF10B, TNFRSF12A, TNFRSF18, TNFSF12, TNFSF9, TNK1, TOM1L2, TP53, TP53BP1, TP53BP2, TPTE2, TREX2, TRIM13, TRIM15, TRIM24, TRIM3, TRIM31, TRIM35, TRIM62, TRIT1, TSC1, TSC2, TSC22D1, TSG101, TSPAN13, TSPAN32, TSSC4, TTC4, TTF1, TUSC2, TXNIP, UBE4B, UBIAD1, UFL1, UHRF2, UIMC1, UNC5B, UNC5C, USP12, USP33, UVRAG, VDR, VEGFA, VEZT, VHL, VIL1, VPS53, VSNL1, VWA5A, WDR11, WDR48, WFDC1, WIF1, WNK2, WNT11, WWOX, XAF1, XPO5, XRCC5, YPEL3, ZBTB18, ZBTB48, ZDHHC2, ZFHX3, ZFP36, ZFP82, ZHX2, ZMYND10, ZMYND11, ZNF185, ZNF292, ZNF366, ZNF382, ZYX
Column: 13073_2023_1226_MOESM2_ESM.xlsx-Table_S4-Unnamed_4
Caption: cancer and adjacent normal tissues were collected from patients who undergone surgery between September **2**  Additional file 2: Table S1-Table S17

Genes (681): ABCD4, ABHD14A-ACY1, ABHD2, ABITRAM, ACAT2, ACER3, ACTG1, ADAMTS2, AGBL5, AGR2, AHCYL2, AK2, AK5, ANK2, ANKHD1, ANKRD27, ANKRD36C, ANKRD40CL, ANKS1B, ANO10, ANXA11, ANXA2, AP2B1, AP4M1, APC, APIP, ARB2A, ARFIP1, ARHGEF3, ARHGEF39, ARID4B, ARL15, ARMH4, ARPC2, ARPC3, ARPC5, ASAH2, ASIC2, ASPH, ATAD1, ATG7, ATG9B, ATM, ATP10B, ATP1A1, ATP1B1, ATP5F1B, ATP5F1C, ATP5F1D, ATP5IF1, ATP5MC2, ATRN, AUTS2, B2M, BANF1, BCAS3, BCAS4, BCL2L2-PABPN1, BEND7, BEST1, BMP6, BNIP3, BROX, C11orf58, C12orf60, C14orf119, CA10, CABYR, CACNA1E, CACNA2D1, CALM1, CAMTA1, CAND2, CAPRIN1, CAPS, CAPZA1, CAPZA2, CASC3, CBL, CCDC102B, CCDC152, CCDC32, CCSER1, CCT3, CD24, CD82, CD9, CDC42BPB, CDC6, CDH1, CDH17, CDH3, CDK11B, CDK13, CDX1, CEACAM5, CEACAM6, CEACAM7, CENPT, CEP250, CERS2, CERS5, CFAP97, CFL1, CHLSN, CHMP3, CHURC1-FNTB, CKS1B, CLBA1, CLEC2D, CLPX, CLSTN1, CMC2, CMSS1, CNBP, CNDP2, CNNM2, CNP, COL1A1, COL1A2, COL3A1, COL8A1, COL9A3, COMMD3-BMI1, COMMD6, COQ8A, COX20, COX4I1, COX5B, COX6A1, COXFA4, CPAP, CPEB3, CPVL, CRACD, CREB1, CRISPLD2, CRLF1, CRTC3, CRYZ, CSAD, CSDE1, CSNK1A1, CSTF3, CTNS, CTR9, CTSS, CUL4A, CWF19L2, CXADR, CXCL1, CXCL16, CYSTM1, DBT, DCBLD2, DDHD2, DDOST, DDR2, DDX11, DDX42, DDX5, DDX55, DENND5B, DHDDS, DHX8, DNAAF9, DNAH14, DNAH6, DNAJC24, DNTTIP2, DOCK5, DPEP1, DPM1, DPT, DRAM2, DRC9, DSG3, DSP, DSTN, DTHD1, DTL, DUSP16, DUSP22, DYNLRB1, E2F5, ECT2L, EDEM2, EEA1, EEF1A1, EEF1B2, EEF1G, EEF2, EEIG1, EIF2S2, EIF3F, EIF4A3, EIF4B, EIF5AL1, ELF1, ELL, ELOVL5, EMG1, ENO1, EPCAM, EPSTI1, EPYC, ERBB2, ERI3, ESRRA, ETFB, ETFDH, ETHE1, FABP1, FAM174B, FAM3C, FARP1, FARSB, FAU, FCMR, FCSK, FDFT1, FDPS, FERRY3, FHL2, FN1, FNDC3A, FOXO1, FOXP1, FRY, FTCDNL1, FTH1, FTL, FTO, FUBP1, FUZ, G3BP1, GABPB2, GALE, GALNT3, GAP43, GAPDH, GATD3, GDAP1, GFPT1, GHITM, GIPC1, GLG1, GNAS, GNL2, GOLGA4, GPHN, GPI, GPRC5A, GPX1, GRB14, GRB2, GSDMA, GSE1, GTF2E2, GTF3A, GULP1, H3-3A, HADHB, HAGHL, HCK, HCRTR1, HDAC1, HEATR6, HERC2, HES2, HEXB, HGD, HMGB1, HMGN2, HNRNPA3, HNRNPC, HNRNPDL, HNRNPU, HNRNPUL1, HOOK2, HOXA3, HOXB7, HPCA, HRH1, HSP90AA1, HSP90B1, HSPA8, HSPB1, HSPD1, IGF2, IGFBP7, IKBKB, IL18BP, IL6ST, ILDR1, ILRUN, ITCH, ITGB1, JAG1, JAK1, JMJD1C, JPT1, KANSL2, KATNIP, KCNC1, KCNH8, KCNIP4, KCNU1, KCTD11, KDM5A, KHDC1, KHDRBS1, KHNYN, KIAA1328, KIF16B, KIF20A, KIF5B, KLC1, KLHL21, KLK1, KNOP1, KRI1, KRT18, KRT19, KRT5, KRT8, LAMA4, LCN2, LCOR, LEPROTL1, LGALS3, LIPA, LPAR3, LRP10, LRRC2, LRRC41, LRRTM4, LSAMP, LSM1, LSM12, LTBR, LUC7L3, LY75-CD302, LYST, LYZ, MAN1C1, MAP3K5, MAP4K1, MAPK7, MAPK8, MAT2B, MCM3AP, MEA1, MED1, MEMO1, MEST, MFSD2B, MGST1, MICOS10, MID1, MIDEAS, MIDN, MIEN1, MIPEP, MMP3, MPP7, MPZL1, MRPL3, MRPS6, MT2A, MTBP, MTCH2, MTUS2, MTX2, MUC13, MUC3A, MUS81, MYC, MYL6, MYL6B, MYO1F, NAALADL2, NAB2, NACA, NAGK, NAP1L1, NBEA, NCEH1, NDUFAF2, NDUFS5, NDUFV2, NF1, NFE2L1, NFE2L2, NGDN, NIPSNAP1, NKG7, NLRC5, NOB1, NOP56, NOTCH2, NPM1, NT5C2, NT5C3A, NTM, NUCKS1, NUDT16, NUDT5, NUMA1, NVL, OGG1, OIT3, OPA3, ORC3, PA2G4, PABPN1, PAFAH1B1, PAK1, PARK7, PARP9, PCBP2, PCCA, PDCD4, PDGFRL, PDHX, PDLIM1, PDLIM5, PDP1, PDS5A, PFDN2, PGM2L1, PHF20, PIAS1, PIGK, PIGL, PIGR, PIP5K1C, PLA2G15, PLA2G2A, PLCH1, PLCL2, PLEKHA7, PMPCB, PNPLA4, PNRC2, POFUT4, POLRMT, POSTN, PPA2, PPIA, PPM1B, PPP1R12B, PPP1R14B, PPP1R1B, PPP1R3E, PPP1R42, PPP2R2A, PRDM14, PRDX1, PRG4, PRICKLE2, PRPF38B, PRR13, PRSS8, PRXL2A, PSAP, PSMA8, PSMB4, PSMB5, PSMB6, PSMD13, PSMD14, PSPH, PTEN, PTMA, PUM1, PUM2, PUSL1, RAB27A, RAB3GAP2, RAB5B, RABEP1, RACK1, RALY, RANBP1, RANBP3, RAP2B, RBFOX2, RBM15B, RBMS1, RCN1, RESF1, RHOA, RIPK2, RIPOR2, RLF, RMND5B, RNF125, RNF207, RNF24, RNF4, RNF7, RORA, RPA3, RPN2, RSF1, RSRP1, RSU1, RUNX1, S100A10, S100A16, S100A4, S100A6, S100A7A, SAAL1, SAMD11, SAMD5, SCAF11, SCNN1B, SCNN1G, SDHC, SEC23A, SEC62, SELENOF, SENP7, SEPTIN11, SEPTIN9, SERBP1, SERF2, SERHL2, SERPINH1, SETD6, SETDB1, SFMBT2, SFT2D2, SH3GLB1, SKA2, SKP1, SLC24A2, SLC26A11, SLC27A4, SLC35A3, SLC5A12, SLC6A7, SLC7A5, SLC9B1, SLIRP, SLX9, SMAD3, SMARCC2, SMARCD1, SMCO4, SMG7, SMIM15, SMPD1, SNRK, SNRPE, SNX24, SORD, SPATA17, SPDYA, SPMIP7, SPPL3, SRC, SRI, SRRM2, SS18, SSH2, ST13, STEAP1B, STMN1, STOM, STUB1, STX2, STX3, SUCLG1, SULT1A4, SYAP1, SYNGR2, TAGLN, TAOK3, TAPBPL, TARBP1, TASP1, TBC1D31, TBCK, TBL1X, TCF25, TCF7L2, TECR, TES, TEX264, TFF3, TGFBR3, TGIF2-RAB5IF, THADA, THRAP3, THSD4, TIAM2, TM9SF2, TMA7, TMC7, TMED10, TMEM183A, TMEM184C, TMEM266, TMEM51, TMEM94, TMSB4X, TNFAIP8, TNFRSF21, TNPO1, TNRC18, TNRC6B, TNS4, TOMM20, TOR1AIP1, TOR2A, TOR3A, TP53, TP53I11, TPM3, TPM4, TPT1, TRABD2A, TRIM21, TSG101, TSHZ1, TSPAN18, TSPAN3, TSPAN31, TSPAN9, TTC17, TTC21B, TTC27, TTC3, TUBA1B, TUBA1C, TXNDC5, UBAP2, UBAP2L, UBB, UBL5, UBR5, UMAD1, UPF3A, UQCRB, UQCRH, UQCRHL, USH1C, UTP18, UTP6, VCL, VDAC2, VGLL4, VMP1, VPS13D, VPS26A, VTI1A, WDPCP, WDR1, WDR47, WDR6, WDR89, XKR6, XPR1, XXYLT1, YBX1, ZC3H14, ZCCHC4, ZFP36L2, ZNF182, ZNF207, ZNF329, ZNF426, ZNF460, ZNF630, ZNF652, ZNF658, ZNRD2, ZRANB3
Column: 13073_2023_1226_MOESM2_ESM.xlsx-Table_S6-Unnamed_1
Caption: cancer and adjacent normal tissues were collected from patients who undergone surgery between September **2**  Additional file 2: Table S1-Table S17

Genes (730): AACS, AAMDC, ABCA2, ABCB9, ABHD12, ABHD5, ABI3BP, ABTB2, ACTB, ACTN4, ACTR3, ACTR3C, ADAMTS2, ADARB1, ADGRE3, ADGRL2, ADRM1, AFF1, AGAP3, AGFG2, AGR2, AHCY, AHNAK, AK2, AKAP19, ALAS1, ANAPC1, ANK1, ANK2, ANKHD1-EIF4EBP3, ANKRD24, ANKRD36C, ANO10, ANXA1, ANXA2, AOPEP, AP1S3, APOO, ARHGAP44, ARHGEF38, ARID1B, ARMC9, ARPC2, ARPC3, ASMTL, ASPH, ASS1, ATG10, ATG4D, ATG7, ATP1B3, ATP5F1E, ATP6V1C2, ATP8A1, ATXN1, AUTS2, AVL9, B2M, BCAS1, BCAS3, BCL2L2-PABPN1, BCL7B, BDKRB1, BEST1, BLTP2, BLTP3B, BMP6, BRI3, BSG, BTBD8, BTF3, BTN2A2, BUB3, C21orf91, C8orf76, CA9, CAB39, CACNB4, CADM2, CAMTA1, CAND2, CAPG, CAPS, CARHSP1, CASKIN2, CAST, CBX3, CCDC102B, CCDC12, CCDC30, CCDC88C, CCNT2, CD24, CD59, CD63, CD79B, CDC26, CDCA4, CDH1, CDH12, CDH17, CDK4, CDV3, CDX1, CEACAM5, CEACAM6, CENPK, CENPN, CENPP, CENPS-CORT, CENPV, CEP120, CEP250, CERT1, CES2, CFTR, CHCHD3, CHCHD6, CHMP4B, CHSY3, CIAO3, CKAP5, CKS2, CLDN4, CLMB, CLPTM1, CLVS1, CMC4, CMSS1, CNKSR2, CNOT1, CNTNAP2, COL1A2, COL3A1, COL6A2, COLGALT1, COPS5, COPS6, COX17, COX4I1, COX5B, COX7B2, COX7C, COXFA4, CPEB2, CPNE1, CTDNEP1, CTNNAL1, CTSB, CTSZ, CUX1, CXCL2, CXCL3, CYCS, CYP19A1, DDAH1, DDRGK1, DEPDC5, DEUP1, DGKI, DHFR, DHX30, DHX34, DIP2A, DKK2, DLG1, DNAJB6, DNAJC15, DNAJC19, DNAJC2, DNAJC7, DNM1L, DPP6, DPYSL2, DST, DTWD2, DTX3L, DYM, DYNC1I2, DYNC1LI2, DYNLRB1, E4F1, EBAG9, ECI1, ECT2L, EDARADD, EEF1A1, EEF2, EEIG1, EFCAB10, EFCAB5, EFEMP2, EFTUD2, EIF2S2, EIF2S3, EIF3E, EIF3H, EIF3L, EIF4A1, EIF4B, EIF4G2, EIF5A, ELF2, ELMOD3, ELOB, ELOC, EMD, EPC1, EPCAM, EPHA8, ERBB2, ERGIC1, ESPN, ETFA, ETFB, EXOC7, EXT1, FABP1, FABP5, FAM133B, FAM53A, FAM89B, FAP, FBL, FBXL17, FBXL20, FCHO2, FGF12, FHIT, FIP1L1, FKBP8, FRAS1, FTH1, FTL, GABARAP, GABBR2, GABRB1, GALNT1, GALNTL6, GAP43, GAREM1, GCA, GCLC, GGACT, GGH, GJB7, GLCCI1, GLDN, GMDS, GPA33, GPAT4, GPC6, GPHN, GRB2, GRB7, GRIN2B, GSTK1, GUCY2C, GULP1, GXYLT2, GZF1, H4C5, HHAT, HIBADH, HINT1, HMGA1, HMGN1, HNRNPA0, HNRNPA1L3, HNRNPA2B1, HNRNPA3, HNRNPL, HOMEZ, HS3ST4, HSD17B11, HSD17B4, HSP90AA1, HSP90AB1, HSPA9, HSPB6, HSPBAP1, HSPD1, HYAL2, HYCC2, IK, IL13RA1, IL16, IL24, IL6ST, IMMP1L, INTS11, INTS4, IPO5, ITCH, JMJD8, JPH1, JUP, KCNB2, KCNC2, KCNQ5, KIAA0753, KIAA1191, KIF13B, KIF2A, KIF5B, KLHL1, KLK6, KMT2C, KMT2E, KNOP1, KRT17, KRT18, KRT24, KRT36, KRT8, LAD1, LAMP2, LAPTM5, LCN2, LEPROTL1, LETM2, LGALS4, LHFPL3, LHFPL6, LIMA1, LIMS1, LMOD1, LPCAT3, LRRC4C, LRRK1, LUC7L2, LYST, LYZ, LZTR1, MACROH2A1, MAD1L1, MAP2K5, MARK4, MBD4, MBOAT7, MCAM, MCC, MCM3, MCM9, MDN1, MECOM, MED1, MED11, MED12, MED15, MFAP1, MFAP4, MIEN1, MMACHC, MMADHC, MMP26, MMP3, MOB1B, MOGAT1, MORF4L1, MPHOSPH8, MRPL1, MRPL13, MRPL33, MRPL47, MRPS10, MTHFD1, MTHFD1L, MTHFD2L, MTIF3, MTUS1, MTX3, MUC1, MXD3, MYL6, MYO10, MYO18B, MYO5B, MYO6, NAA16, NACA2, NANS, NARS2, NBDY, NBN, NCAM1, NCOA4, NDUFAF2, NDUFB2, NDUFV3, NEK10, NEURL1B, NF1, NFE2L1, NFIA, NFIC, NFU1, NHP2, NHS, NHSL2, NIM1K, NKAIN3, NLRC5, NME1-NME2, NOC2L, NOD2, NOS3, NOTUM, NPEPL1, NPIPB15, NPM1, NR4A1, NRARP, NREP, NRG1, NSMCE1, NSMCE2, NSMCE4A, NT5C3B, NUDCD3, NUMA1, NUP107, NUP188, NUP42, NUP88, OLFM3, OOEP, OPCML, OST4, OVOL2, PA2G4, PABPC1, PABPN1, PANK2, PARP9, PBRM1, PCBD1, PCDH11X, PCDH18, PCMTD1, PCNT, PCSK7, PDCD2, PDE3A, PDGFRL, PDIA3, PEBP1, PEDS1-UBE2V1, PEF1, PET100, PFDN1, PFN2, PGK1, PHF14, PIAS1, PIK3C2A, PIK3CB, PIK3CD, PIN4, PKM, PLEC, PLEKHA6, PLEKHB2, PLEKHM3, PLIN3, PLOD2, PLOD3, PMEPA1, POGZ, POLA1, POLQ, POLR2B, POM121, POM121C, POU6F2, PPIA, PPIC, PPID, PPP1R1B, PPP1R3A, PPP2R5D, PPP6R1, PQBP1, PRNP, PROM1, PRR16, PRSS8, PSAP, PSMD7, PSMF1, PTCD1, PTEN, PTMA, PTPRD, PTPRZ1, PTTG1IP, PURB, PYGB, RAB10, RAB11FIP1, RAB5B, RAB5IF, RABGAP1, RABL3, RAC1, RACK1, RAD51B, RAD51C, RAD54L, RAE1, RALGPS1, RALY, RANBP3, RASGRP3, RB1, RBCK1, RBFOX2, RBIS, RBM3, RDX, REC114, REG1B, RFTN1, RHEB, RHOA, RIPK2, RIPOR2, RNF103-CHMP3, RNF157, RNF170, RNF213, RORA, RPA1, RPIA, RPN1, RSF1, RYK, S100A6, S100A7, S100P, SACK1D, SAT1, SBDS, SCAND1, SCMH1, SCN2A, SCN4A, SDR39U1, SEC22C, SEC61G, SEC62, SEH1L, SELENOP, SEMA3C, SENP3, SEPTIN9, SERGEF, SERINC3, SERPINA1, SERPINA9, SERPINB6, SEZ6L, SFXN1, SHROOM4, SI, SKAP1, SLC17A9, SLC20A1, SLC24A3, SLC25A27, SLC25A3, SLC25A32, SLC26A3, SLC29A4, SLC30A6, SLC52A2, SLC9A9, SLIT3, SMARCC2, SMARCE1, SMG7, SMIM14, SMIM7, SMS, SNRPG, SNTB1, SNTG1, SNW1, SNX4, SP100, SPARC, SPCS3, SPIDR, SQSTM1, SREBF1, SRP14, SRP19, SSR1, SSR3, SSRP1, SSX2IP, ST13, ST7, STAM2, STAT6, STEAP1B, STOM, STOML2, STX3, SUCLA2, SUMO2, SUPT3H, SV2C, SYNPR, TADA3, TAF6, TASP1, TATDN1, TAX1BP1, TAX1BP3, TBC1D31, TBC1D5, TBCD, TCEA1, TCF25, TCP1, TET1, TEX2, TFB1M, TFF3, TGFBI, THOC5, THSD4, TINCR, TLK2, TLN1, TMED10, TMED4, TMEM41A, TMEM50A, TMEM54, TMEM63A, TMEM87A, TMSB4X, TMTC1, TNIP2, TP53I11, TPI1, TPM2, TPR, TPST2, TPT1, TRA2A, TRABD2A, TRAF1, TRAK1, TRAM1, TRAPPC2L, TRIM2, TRIM36, TRIM4, TRMT112, TRPM4, TSPAN15, TSPAN18, TSPAN9, TSR1, TTC16, TUBA1B, TUBGCP4, TXN, TXNDC5, TYW1, TYW3, UBA52, UBALD2, UBAP1, UBB, UBC, UBE2B, UBE2F, UBE2R2, UCKL1, UMAD1, UNC5D, UQCRH, USP13, USP22, USP36, UTRN, VAPA, VEZF1, VGLL4, VMP1, VWA8, WASHC5, WDR1, WDR47, WDR74, WWTR1, XCL1, XPR1, YLPM1, YPEL5, YWHAZ, ZBTB20, ZFAND5, ZFP36L2, ZFP64, ZFP91, ZFYVE21, ZNF257, ZNF274, ZNF28, ZNF354C, ZNF384, ZNF385B, ZNF385D, ZNF442, ZNF550, ZNF575, ZNF592, ZNF644, ZNF689, ZNF736, ZNF75D, ZNF808, ZNF875, ZNFX1, ZNG1E
Column: 13073_2023_1226_MOESM2_ESM.xlsx-Table_S6-Unnamed_2
Caption: cancer and adjacent normal tissues were collected from patients who undergone surgery between September **2**  Additional file 2: Table S1-Table S17

Genes (67): CELF1, CELF2, DAZAP1, ELAVL1, ELAVL2, ELAVL3, ELAVL4, ESRP1, ESRP2, FMR1, FUS, HNRNPA0, HNRNPA1, HNRNPA2B1, HNRNPA3, HNRNPC, HNRNPD, HNRNPDL, HNRNPF, HNRNPH1, HNRNPH2, HNRNPH3, HNRNPK, HNRNPL, HNRNPLL, HNRNPM, HNRNPU, KHDRBS1, KHDRBS2, KHDRBS3, KHSRP, MBNL1, NOVA1, NOVA2, PCBP1, PCBP2, PTBP1, PTBP2, QKI, RBFOX1, RBFOX2, RBM25, RBM4, RBM5, RBMX, SF1, SF3B1, SFPQ, SRRM1, SRSF1, SRSF10, SRSF11, SRSF2, SRSF3, SRSF4, SRSF5, SRSF6, SRSF7, SRSF9, SYNCRIP, TARDBP, TIA1, TIAL1, TRA2A, TRA2B, YBX1, ZRANB2
Column: 13073_2023_1226_MOESM2_ESM.xlsx-Table_S8-Unnamed_1; 13073_2023_1226_MOESM2_ESM.xlsx-Table_S8-Unnamed_3
Caption: cancer and adjacent normal tissues were collected from patients who undergone surgery between September **2**  Additional file 2: Table S1-Table S17

Paper: PMC10512518
